Paper: PMC8684236
Source: Rummagene, which extracts columns of genes from supplementary tables. Genes are given as human symbols even where the study used another organism, and not in the table's order.

Column: 12943_2021_1468_MOESM7_ESM.xlsx-Sheet1-Unnamed_7
Caption: Besides, nine genes were identified to harbor nonsense mutations (Additional file **7**)  Additional file 7: Table S6. Nonsense mutations identified in CP
Genes (9): CNNM1 FAT2 FBXW7 HERC1 HORMAD1 LINS1 MYO18B NEMF RTL1

Column: 12943_2021_1468_MOESM5_ESM.xlsx-Table_S4-Table_S4_Exonic_mutations_in_genes_listed_in_figure_3a
Caption: Cancer Gene Census were shown in Fig. 3a (Additional file 2:Fig. S6; Additional file **5**)  Additional file 5: Table S4. Exonic mutations in genes listed in Fig. 3a
Genes (17): AHNAK ALMS1 ASXL2 BLM BRAF CD209 CTNNB1 FANCA FAT2 FAT3 FBXW7 FLG2 KMT2A SOX2 TEC TFRC TTN

Column: 12943_2021_1468_MOESM6_ESM.xlsx-Table_S5-Unnamed_7
Caption: Of the 1**6**  Additional file 6: Table S5. Deleterious missense mutations identified in CP
Genes (86): ABCA3 ABR AIRE AP4B1 ASXL3 ATP2B1 BLM BRAF BRD1 C3 CACNA1B CADPS2 CCT8 CD93 CDC42BPG CFAP47 CHD8 COL6A3 CSMD2 CTNNB1 CYP4F2 CYTH3 DLL1 EDAR ELAPOR1 ELFN2 EPHB3 ERMARD GATAD1 GBP7 GLCE GNPTAB HEATR6 KIAA1614 KLRC3 KMT2A LTBP3 LYAR MAGI2 MFSD2A MKS1 MMEL1 MYO15A NAXD NBAS NDN NIPBL OARD1 OPN1SW PARP4 PDE1A PIWIL1 PTCD3 PTCH2 RAB43 RAD23A RBM17 RIF1 RPS6KA1 SAFB2 SANBR SAP18 SCN3A SEMG2 SLC35F4 SLC9B1 SOX2 SPATA31D1 STUB1 SYF2 SZT2 TEC THBS2 THUMPD3 TNNI2 TNRC6A TRPC3 TTN UBQLN3 XAGE3 ZKSCAN5 ZNF177 ZNF208 ZNF436 ZNF517 ZNF835
